Paper: PMC3929626
Gene lists read by software from the paper's tables and supplementary files (Rummagene). Names were converted to human gene symbols, whatever the organism studied; row order is not kept.

Column: pone.0089020.s005.xlsx-Tabelle1-GENE_SYMBOL
Caption: , **Dataset S3**  Filtered candidate exons from mouse exon array analysis. All exon data obtained from mouse exon array analysis were filtered as stated in Fig. 4B yielding a total of 481 exons. PSI[KOvsCTRL] describes the average changes of percentage splicing inclusion of a respective exon in 4 KO brains as compared to 4 CTRL brains based on the measured abundance of that exon on the arrays. The p-value was obtained by comparing single values of each genotype group using Student’s t-test. PROBESET_ID gives the Affymetrix probeset identification number as it is accessible and referred to in the online NetAffx database. EXON_LENGTH gives the length of the respective exon in base pairs. AGAA_COUNT gives the number of putative Tra2b binding sites included in the respective exon. AGAA_FREQ gives the relative frequency of Tra2b binding sites in an exon. The statistical probability of occurrence is once in 256 nucleotides and equals a frequency of 1. PROBESET_SEQ gives the sequence stretch that is covered by the respective probeset on the exon array. EXON_SEQ gives the sequence of the whole exon in coding 5′ to 3′ direction. The probeset region is shown in upper case.(XLSX)  Click here for additional data file
Genes (383): ABCA4, ACE, ACVR1, ADAM22, ADAMTS1, ADAMTS10, ADAMTS12, ADCYAP1, ADD3, ADGRG2, ADK, AIFM1, AKT3, ALDOB, ALG13, ALLC, ANGEL2, ANKRD27, ANKRD34B, ANO7, ANP32E, APBA1, APLF, ARHGAP19, ARHGAP26, ARHGAP9, ASAP3, ASF1A, ASPM, ATP8A1, ATP8B3, AURKA, BCAP29, BLM, BMP10, BMPER, BOC, BRCA1, BRCC3, BRINP3, C3, CACNA2D3, CACNB2, CALN1, CASP1, CBFA2T2, CCDC73, CCL24, CCNA2, CCNB2, CCNG2, CDC25A, CDC45, CDCA5, CDH17, CDK5RAP2, CELSR1, CENPA, CENPE, CENPK, CENPU, CEP55, CEP97, CGA, CHAF1B, CKAP2L, CLSPN, CNST, CNTN2, CNTN6, CNTNAP2, COL4A1, CP, CPA3, CPAP, CPNE8, CREM, CRY1, CSTF3, CTSG, DCT, DDX11, DDX21, DDX27, DGKK, DHFR, DLC1, DLGAP5, DLL1, DLX5, DMC1, DMD, DMGDH, DNAH5, DNAJC11, DOK2, DSN1, DTNA, ECE1, ECE2, EDN3, EFNB2, EGR1, EIF2AK4, ELF2, ELMO3, EME1, ENAH, ENOX2, ENPP5, EPHA4, EPHA5, EPHA7, EPHX1, EZH2, EZR, FAM107B, FAM20A, FANCI, FARS2, FBXO38, FLT1, FMO3, FOXC1, FOXM1, FOXRED1, FRMD4A, FRMD4B, FUNDC1, GAB3, GADD45G, GAS6, GCA, GDA, GNAO1, GPR158, GRAMD1C, GRID2, GRIK1, GRM7, GRM8, GRTP1, GTF2F1, HACE1, HBP1, HCLS1, HEG1, HEPACAM, HGF, HNF4A, HOXC8, HSD17B3, HSPA12A, HTR3A, IFITM3, IL1R1, IL36G, INPP4B, INPP5B, INTS6, IQUB, IRAG1, ITGA2, ITIH2, IYD, KCNC4, KCNE3, KCNIP4, KDM2B, KDM5A, KIF18A, KIF18B, KIF20A, KIF20B, KIF23, KIF2C, KIF4A, KLHDC4, KLHL1, KLHL38, KMT5B, LARS1, LCP1, LCP2, LCTL, LETM1, LGSN, LHX3, LHX6, LIMA1, LIPA, LRP1B, LRRC1, LRRIQ3, LRRTM4, MAD2L1, MANBA, MAP1LC3A, MAP3K5, MAP4K1, MBIP, MBL2, MBOAT1, MCF2, MCM10, MCM2, MEIS2, MID1, MKI67, MLH1, MOK, MOS, MPDZ, MSH6, MSMO1, MSRA, MTHFD1, MTHFD1L, MYBL1, MYOCD, MYRIP, N4BP3, NAA16, NASP, NDP, NES, NEUROD2, NFKBID, NIN, NLK, NPR1, NRG1, NTNG2, NUAK1, NUP107, NUTM1, OFD1, OPRM1, ORC5, OVCH2, PABPC1, PAM, PCLO, PCNX1, PDE1C, PDE4B, PHF20L1, PHLDA3, PIH1D2, PKD1L2, PKHD1L1, PLA2G7, PLA2R1, PLCH1, PLEKHG2, PLXDC2, PLXNA2, PMFBP1, POLA1, POLE, POLE2, POLR2A, POU3F2, PPARGC1B, PPP2R1B, PPRC1, PRKD1, PRKD3, PRKG1, PRKX, PRPF3, PRPF38B, PRR11, PRSS16, PSMC3IP, PSMC6, PTPN14, PTPRN, QTMAN, RACGAP1, RAD17, RAD9B, RAE1, RAPGEF4, RASGEF1B, RCAN2, RCBTB2, RCOR2, RET, RFC4, RFTN1, RFX5, RHPN2, RNASEH2B, RNASEL, RNF144A, RPRD1A, RSBN1, RWDD2A, RWDD3, SACS, SAP30, SDC2, SEMA5B, SF3B2, SGO1, SGO2, SH3TC1, SIDT1, SLA, SLC11A1, SLC15A2, SLC16A9, SLC24A2, SLC26A4, SLC27A2, SLC2A3, SLC43A1, SLC4A10, SLC6A13, SLC7A3, SLU7, SNX10, SORBS3, SORCS2, SOX6, SP1, SPAG5, SPATA19, SPATA20, SPATS2L, SPOCK3, SPTY2D1, SSH3, ST18, ST8SIA6, STAG3, SULT1A1, SUPT16H, SWAP70, SYNE1, SYNE2, SYNJ2, SYT2, SYT9, SYTL4, TAF5, TAF7L, TBC1D1, TBR1, TFDP2, TGM3, THNSL2, THY1, TLR7, TMED5, TMEM176B, TMEM74, TMIE, TMTC4, TPX2, TRA2A, TRAF2, TRANK1, TRHDE, TTC7A, TTK, TUBD1, TWNK, TXNDC8, USP3, VEPH1, VRK1, WWC2, XPC, YPEL1, ZBTB40, ZBTB8A, ZFHX3, ZFYVE26, ZNF445, ZRSR2, ZSCAN2

Column: pone.0089020.s003.xlsx-TOP_candidate_table-GENE_SYMBOL
Caption: , **Dataset S1**  Candidate exons from mouse exon array analysis. All exon data obtained from mouse exon array analysis were subjected to initial filtering omitting exons with less than ±1.5-fold up- or downregulation and p-values bigger than 0.05 yielding a list of 1,006 exons. Numerous transcripts had multiple exons detected as being alternatively spliced. Red font type indicates overlap with general changes in gene expression of the respective transcript. PSI[KOvsCTRL] describes the average changes of percentage splicing inclusion of a respective exon in 4 KO brains as compared to 4 CTRL brains based on the measured abundance of that exon on the arrays. The p-value was obtained by comparing single values of each genotype group using Student’s t-test. PROBESET_ID gives the Affymetrix probeset identification number as it is accessible and referred to in the online NetAffx database. EXON_LENGTH gives the length of the respective exon in base pairs. AGAA_COUNT gives the number of putative Tra2b binding sites included in the respective exon. AGAA_FREQ gives the relative frequency of Tra2b binding sites in an exon. The statistical probability of occurrence is once in 256 nucleotides and equals a frequency of 1. PROBESET_SEQ gives the sequence stretch that is covered by the respective probeset on the exon array. EXON_SEQ gives the sequence of the whole exon in coding 5′ to 3′ direction. The probeset region is shown in upper case.(XLSX)  Click here for additional data file
Genes (661): ABCA4, ABHD16A, ACE, ACSS1, ACVR1, ADAM22, ADAMTS1, ADAMTS10, ADAMTS12, ADAMTS7, ADCY2, ADCYAP1, ADD3, ADGRE1, ADGRG2, ADGRV1, ADK, AIFM1, AKAP1, AKAP9, AKT3, ALDOB, ALG13, ALLC, ALOXE3, ANGEL2, ANKRD27, ANKRD34B, ANO7, ANP32E, APBA1, APLF, AQP11, AQP4, ARAP1, ARHGAP11A, ARHGAP19, ARHGAP26, ARHGAP9, ARHGDIG, ARX, ASAP3, ASF1A, ASPM, ASTL, ATAD2, ATP13A4, ATP13A5, ATP1B1, ATP8A1, ATP8B3, AURKA, BCAP29, BLM, BMP10, BMPER, BOC, BRCA1, BRCC3, BRINP3, BRIP1, BUB1, BUB1B, C3, CABP5, CACNA1A, CACNA2D3, CACNB2, CALN1, CAPN1, CASP1, CBFA2T2, CCDC73, CCL24, CCNA1, CCNA2, CCNB2, CCND2, CCNG1, CCNG2, CD3E, CD55, CDC25A, CDC42SE1, CDC45, CDCA3, CDCA5, CDCA7, CDH17, CDH23, CDHR5, CDK5RAP2, CDK6, CDKN1A, CDKN3, CDON, CELSR1, CENPA, CENPE, CENPK, CENPU, CEP55, CEP97, CGA, CHAF1B, CHCHD10, CHRNA1, CKAP2L, CLGN, CLSPN, CNNM1, CNST, CNTN2, CNTN6, CNTNAP2, COL15A1, COL17A1, COL4A1, COL4A2, COL4A3, COL4A6, CORO2B, COX16, CP, CPA3, CPAP, CPLX2, CPNE8, CREM, CRY1, CSTF3, CTSB, CTSG, CXADR, CXCL16, CYBB, CYP11B2, CYP2S1, CYP4X1, DCT, DDX11, DDX20, DDX21, DDX27, DDX5, DDX51, DENND1C, DGKK, DHFR, DLC1, DLGAP5, DLL1, DLX1, DLX2, DLX5, DMBT1, DMC1, DMD, DMGDH, DMRT2, DNA2, DNAH5, DNAJC11, DOK2, DPY19L1, DSN1, DTNA, EBF2, ECE1, ECE2, ECT2, EDA2R, EDN2, EDN3, EFNB1, EFNB2, EGR1, EIF2AK3, EIF2AK4, EIF4EBP1, EIF5, ELF2, ELMO3, EME1, ENAH, ENDOU, ENOX2, ENPP1, ENPP2, ENPP5, EOMES, EPC1, EPHA3, EPHA4, EPHA5, EPHA7, EPHX1, EPHX2, ERAL1, ESCO2, ESPL1, EZH2, EZR, FAH, FAM107B, FAM20A, FANCI, FARS2, FBXO38, FCRL5, FFAR4, FIBCD1, FLT1, FMO3, FNDC7, FOLR2, FOXC1, FOXG1, FOXM1, FOXRED1, FRAS1, FRMD4A, FRMD4B, FUNDC1, FXYD1, G2E3, GAB3, GADD45G, GAS6, GCA, GCM1, GDA, GGA2, GLRA1, GMEB2, GNAO1, GPBP1L1, GPNMB, GPR158, GPR68, GRAMD1C, GRID2, GRIK1, GRM7, GRM8, GRTP1, GSE1, GSX2, GTF2F1, H1-0, HABP2, HACE1, HAGHL, HAPLN2, HAUS6, HBP1, HCLS1, HEG1, HELLS, HEPACAM, HGF, HMOX1, HNF4A, HNRNPUL1, HOXC8, HSD17B3, HSPA12A, HTR3A, IFITM3, IGFBPL1, IL1R1, IL1RN, IL36G, INPP4B, INPP5B, INPP5K, INSM1, INTS11, INTS6, IQUB, IRAG1, IRAG2, ITGA2, ITGB7, ITIH2, ITPR1, IYD, KANK1, KCNAB3, KCNC4, KCNE3, KCNIP4, KCNJ12, KCNMA1, KDM2B, KDM5A, KIF11, KIF15, KIF18A, KIF18B, KIF20A, KIF20B, KIF23, KIF2C, KIF4A, KLHDC4, KLHL1, KLHL38, KMT5B, KNL1, KRT73, KYNU, LAMP3, LARS1, LBP, LCP1, LCP2, LCTL, LETM1, LGI2, LGSN, LHX3, LHX6, LIFR, LIMA1, LIPA, LIX1, LLGL2, LMBR1, LRCH2, LRP1B, LRRC1, LRRC19, LRRC4B, LRRIQ3, LRRTM4, LY6G5B, LY75, MAB21L2, MAD2L1, MAL2, MAN2B2, MANBA, MAP1LC3A, MAP3K5, MAP4K1, MAPKAPK3, MBIP, MBL2, MBOAT1, MCF2, MCM10, MCM2, MCM3, MEGF10, MEIS2, MERTK, MFNG, MIB1, MID1, MKI67, MLH1, MLH3, MMP11, MOK, MORC1, MOS, MPDZ, MPPED1, MRC1, MSH6, MSMO1, MSRA, MTHFD1, MTHFD1L, MUC1, MYADML2, MYBL1, MYOCD, MYRIP, MYT1, N4BP3, NAA16, NASP, NCAPD2, NCR1, NDP, NES, NEUROD2, NEUROD6, NFIA, NFIB, NFIX, NFKBID, NFYB, NHLH1, NIN, NLK, NMBR, NOL4, NPR1, NR1D1, NR2E1, NRG1, NTNG2, NUAK1, NUP107, NUSAP1, NUTM1, NWD1, NXF2, OCLN, OFD1, OPRM1, ORC5, OVCH2, PABPC1, PAM, PARP1, PAX6, PCLO, PCNX1, PDE1C, PDE4B, PFKP, PHF14, PHF20L1, PHIP, PHLDA3, PIGB, PIH1D2, PIKFYVE, PKD1L2, PKHD1L1, PLA1A, PLA2G7, PLA2R1, PLCG2, PLCH1, PLEKHG2, PLXDC2, PLXNA2, PMFBP1, POLA1, POLE, POLE2, POLQ, POLR2A, POLR3F, POU3F1, POU3F2, POU3F3, PPARGC1B, PPP2R1B, PPRC1, PRC1, PRDM16, PRDM8, PRKAG3, PRKD1, PRKD3, PRKG1, PRKX, PRL, PRPF18, PRPF3, PRPF38B, PRR11, PRSS16, PSMC3IP, PSMC6, PTGDS, PTPN14, PTPN21, PTPRN, PTX3, QTMAN, RACGAP1, RAD1, RAD17, RAD54L, RAD9B, RAE1, RAPGEF4, RASA2, RASGEF1B, RASGRF2, RBMS3, RCAN2, RCBTB2, RCOR2, RESP18, RET, RFC4, RFTN1, RFX5, RHCG, RHPN2, RIN1, RLBP1, RNASEH2B, RNASEL, RNF144A, RPRD1A, RPS6KA1, RSBN1, RWDD2A, RWDD3, RYR2, SACK1D, SACS, SAP30, SATB2, SCAMP3, SCD, SDC2, SELENOM, SELENOP, SEMA5B, SERPINE2, SETD4, SF3B2, SFRP1, SGMS1, SGO1, SGO2, SH3TC1, SHF, SIDT1, SKI, SLA, SLC11A1, SLC15A2, SLC16A9, SLC22A2, SLC22A4, SLC24A2, SLC26A11, SLC26A4, SLC27A2, SLC2A3, SLC43A1, SLC43A2, SLC4A10, SLC4A2, SLC6A13, SLC6A2, SLC6A5, SLC6A9, SLC7A3, SLC9A9, SLCO2A1, SLIT2, SLU7, SMC4, SNX10, SORBS3, SORCS2, SORCS3, SOSTDC1, SOX11, SOX6, SP1, SPAG5, SPATA19, SPATA20, SPATS2L, SPC25, SPN, SPO11, SPOCK3, SPTY2D1, SSH3, ST18, ST6GAL1, ST8SIA6, STAG3, STAT6, STEAP3, SULT1A1, SUPT16H, SWAP70, SYNE1, SYNE2, SYNJ2, SYT2, SYT9, SYTL4, TAF5, TAF5L, TAF7L, TBC1D1, TBR1, TBX1, TCF4, TEAD2, TFDP2, TFPI, TGM1, TGM3, TH, THNSL2, THY1, TIAM2, TIPIN, TLR7, TM9SF1, TMED5, TMEM123, TMEM145, TMEM176B, TMEM255A, TMEM74, TMEM79, TMEM88, TMIE, TMPO, TMPRSS11F, TMTC4, TNF, TNFRSF10B, TNS2, TOP2A, TPRN, TPX2, TRA2A, TRA2B, TRAF2, TRANK1, TRAPPC12, TRHDE, TRIM66, TRPM2, TTC7A, TTK, TTLL9, TUBA8, TUBD1, TWNK, TXNDC8, UBR5, ULK4, USP1, USP3, VAT1L, VEPH1, VRK1, WDR36, WWC2, XPC, YPEL1, ZBTB40, ZBTB8A, ZC3HAV1, ZEB2, ZFHX3, ZFYVE26, ZNF219, ZNF445, ZRSR2, ZSCAN2
